Gene lists read by software from the paper's tables and supplementary files (Rummagene). Names were converted to human gene symbols, whatever the organism studied; row order is not kept.

Genes (9): CCR2, CX3CR1, CXCR5, LRRK2, PDE5A, S1PR1, SLC9A1, TBK1, TEK
Column: 13071_2024_6648_MOESM1_ESM.pdf-0-Target

Genes (7): CCR2, CDC25A, OGA, PDE4A, PDE5A, S1PR1, SLC9A1
Column: 13071_2024_6648_MOESM1_ESM.pdf-0-Target_1

Genes (6): AGTR1, CDC25B, CX3CR1, GRM3, PDE5A, SLC9A1
Column: 13071_2024_6648_MOESM1_ESM.pdf-1-K-ATP_Potassium_Channel

Paper: PMC11796224
